Paper: PMC9886283 (part 159 of 238)
Gene lists read by software from the paper's tables and supplementary files (Rummagene). Names were converted to human gene symbols, whatever the organism studied; row order is not kept.

Column: Table1.XLSX-target_module_dn_symbol-Unnamed_115
Caption: Click here for additional data file
Genes (2469): AAGAB AAR2 AARS1 ABCA8 ABCB6 ABCC1 ABCC5 ABCD1 ABCD2 ABCE1 ABCF2 ABHD10 ABHD11 ABHD17B ABI3BP ABL1 ACACA ACADL ACADS ACAN ACAT1 ACAT2 ACBD3 ACD ACLY ACOT7 ACOT9 ACTA2 ACTB ACTN1 ACTN4 ACTR6 ACVRL1 ACYP1 ADA2 ADAM10 ADAM17 ADAM23 ADAM30 ADAMDEC1 ADAMTS2 ADAMTS6 ADAMTS8 ADARB2 ADAT1 ADCY2 ADCY8 ADD1 ADD2 ADGRB1 ADGRB2 ADGRE5 ADGRG6 ADH5 ADISSP ADK ADM ADPRH ADRB1 AFG3L2 AGFG1 AGGF1 AGL AGO2 AGPAT2 AGPAT4 AGRN AHCY AHSA1 AIMP2 AJAP1 AK1 AKAP1 AKAP5 AKAP7 AKIP1 AKIRIN1 AKR1C3 AKR7A2 AKR7A3 ALAS1 ALDH1A3 ALDH3B1 ALDH7A1 ALG13 ALG5 ALOX5 AMBRA1 AMD1 AMOT AMPH ANAPC1 ANAPC15 ANAPC5 ANGPTL2 ANKEF1 ANKMY1 ANKRA2 ANKRD11 ANKRD36 ANO2 ANO3 ANP32A ANP32B ANXA11 ANXA5 ANXA9 AOAH AOC2 AOX1 AP1G1 AP3S1 APBB3 APEX1 APIP APOL3 APOO APP APRT AQP7 ARAP1 ARCN1 ARF1 ARF4 ARF5 ARG2 ARGLU1 ARHGAP1 ARHGAP17 ARHGAP33 ARHGAP35 ARHGEF1 ARHGEF15 ARHGEF16 ARHGEF4 ARID4B ARK2N ARL15 ARL2 ARL3 ARL4C ARL6IP1 ARMC1 ARMC6 ARMC8 ARMCX4 ARNT2 ARPC1B ARPC3 ARPC4 ARPC5L ARPP21 ASAP2 ASCC3 ASF1B ASGR1 ASH2L ASL ASMTL ASNS ASPHD1 ASPM ASXL2 ATAD5 ATF1 ATF6 ATG12 ATG2B ATIC ATMIN ATN1 ATOSB ATOX1 ATP10B ATP13A2 ATP1A3 ATP1B1 ATP1B2 ATP2B1 ATP2B2 ATP2B3 ATP2C2 ATP5F1A ATP5F1C ATP5F1D ATP5F1E ATP5IF1 ATP5MG ATP6V0A1 ATP6V0E1 ATP6V1D ATP7A ATP7B ATP8A2 ATR ATXN7 AURKA AURKAIP1 AZGP1 AZIN1 B2M B4GALNT1 B4GALT3 B4GAT1 B9D1 BAD BAG1 BANF1 BAP1 BARD1 BATF3 BAZ1A BBS9 BCL11A BCL2L1 BCL7B BCLAF1 BECN1 BET1L BEX4 BHLHE41 BICC1 BICD1 BID BIN1 BIRC5 BLCAP BLTP2 BMI1 BMP2 BMP5 BMPR2 BNIP3 BNIP3L BOP1 BPGM BRD2 BRD3OS BRINP1 BRMS1 BTBD1 BTBD2 BTN3A2 BUD23 BZW1 C11orf24 C11orf58 C1QTNF1 C1orf159 C1orf21 C21orf91 C2CD5 C3 C3AR1 C3orf52 C5orf15 C6orf47 C6orf62 CA11 CA2 CA4 CA5B CA6 CAB39L CABYR CACFD1 CACNA1C CACNA1G CACNA1I CACNB2 CACTIN CADM3 CALML5 CALU CALY CAMK1G CAMK2N1 CAMKMT CAMLG CAMSAP2 CAMTA2 CANT1 CAPG CAPN11 CAPN2 CAPNS1 CAPRIN1 CARD9 CARTPT CASK CASP4 CASP7 CAT CAV1 CBFB CBL CBS CBX3 CBX5 CBX8 CCDC106 CCDC134 CCDC186 CCDC6 CCDC69 CCDC85B CCDC86 CCDC88A CCKBR CCN1 CCN5 CCNA2 CCNB2 CCND3 CCNE2 CCNH CCNI CCNT2 CCR1 CCT4 CCT6A CCT8 CD151 CD163 CD180 CD2 CD320 CD37 CD3D CD44 CD46 CD59 CD63 CD84 CD86 CD99 CDADC1 CDC123 CDC14A CDC20 CDC25B CDC25C CDC42 CDC42EP2 CDC5L CDC6 CDCA4 CDH13 CDH20 CDH8 CDH9 CDHR1 CDIP1 CDK1 CDK10 CDK19 CDK2AP2 CDK4 CDKL2 CDKN3 CDR2 CDS1 CEBPB CEBPD CELSR1 CEMIP2 CENPA CENPF CENPM CENPU CEP170 CERK CETN3 CFAP20 CFAP45 CFAP74 CHAC1 CHD1L CHD4 CHEK2 CHERP CHGB CHMP1A CHMP1B CHMP4A CHMP6 CHMP7 CHORDC1 CHP2 CHPT1 CHRNB1 CHST15 CHST3 CHST8 CHSY1 CIAO3 CIAPIN1 CIB1 CIRBP CIZ1 CKAP2 CKAP5 CKS2 CLCA4 CLCC1 CLCN4 CLCN6 CLDN5 CLEC16A CLEC2B CLEC2D CLEC4A CLIC4 CLIP2 CLK4 CLSTN1 CLSTN3 CLTC CLUL1 CNBP CNKSR1 CNN2 CNNM2 CNOT2 CNOT3 CNOT7 CNP CNPY2 CNTLN COA1 COASY COL21A1 COL5A1 COL5A2 COL5A3 COL6A2 COL6A3 COL8A1 COL8A2 COL9A1 COLEC12 COLGALT1 COLQ COMMD8 COPB1 COPZ2 COQ2 COQ9 CORIN CORO1A COTL1 COX10 COX17 COX7A1 COX7B COX7C COXFA4L2 CP CPNE3 CPNE7 CPQ CPSF1 CPSF6 CPT1A CREM CRHR1 CRIM1 CRISP2 CRISP3 CRK CRKL CRLF1 CRTC1 CRYAB CRYBG2 CSNK1A1 CSNK1D CSNK1E CSNK1G2 CSNK2A1 CSPG5 CSRNP2 CSRNP3 CST3 CSTF2T CTC1 CTNND1 CTPS1 CTR9 CTRL CTSD CTSL CTSS CUEDC2 CUL4B CUL9 CXCR6 CXXC4 CYB5R3 CYBA CYBC1 CYC1 CYP11A1 CYTH1 CZIB DAG1 DAGLA DAZAP1 DBF4 DBR1 DCK DCLK2 DCTD DCTN3 DCTN6 DCTPP1 DCUN1D4 DDIT4 DDOST DDR2 DDRGK1 DDX10 DDX27 DDX3Y DDX5 DDX50 DDX56 DECR1 DEF6 DENND1B DENND4B DENND5A DENND6B DENR DEPDC5 DERA DESI1 DFFA DGKG DHCR24 DHCR7 DHRS11 DHX15 DHX8 DIAPH2 DIPK1A DIRAS2 DKC1 DLC1 DLD DLG3 DLGAP5 DMAC2L DMPK DNAH17 DNAJA1 DNAJA2 DNAJA3 DNAJB1 DNAJC10 DNAJC11 DNAJC12 DNAJC7 DNAJC9 DNALI1 DNM1L DNMT1 DNMT3A DNMT3B DOC2A DOK2 DOP1A DPH2 DPM1 DPP3 DPYSL4 DR1 DRAP1 DRC11 DRC3 DROSHA DSC1 DSC3 DSE DSTN DSTYK DTL DTX3 DTX4 DTYMK DUSP10 DUSP14 DUSP3 DUT DYM DYNC1LI2 E2F8 EBP ECHDC1 ECHS1 ECI1 ECI2 ECPAS EDC3 EDIL3 EDN1 EEF1A1 EEF1A2 EEF1AKMT3 EEF1D EEIG1 EFCAB11 EFEMP1 EFHC1 EFHD1 EFNA3 EFNA4 EGFL6 EI24 EIF1 EIF1B EIF2B4 EIF2D EIF3B EIF3F EIF4A1 EIF4A3 EIF4B EIF4E EIF4EBP2 EIF5 ELAC2 ELK1 ELMO3 ELN ELOA ELOC ELOVL1 ELOVL6 ELP1 ELP4 EMC8 EMD ENC1 ENDOU ENO2 ENOPH1 ENOX2 ENPP1 ENTPD7 ENTREP3 EP300 EPB41L2 EPB41L5 EPHB1 EPHX1 EPHX2 EPN3 EPRS1 ERAL1 ERBB2 ERCC1 ERCC6L ERF ERG ERG28 ERGIC3 ERICH1 ERLIN1 ERN1 ESR1 ETFB ETFDH ETHE1 ETS1 ETV7 EVA1B EWSR1 EXOC7 EXOSC2 EXOSC7 EXOSC8 EXOSC9 EXPH5 EXT1 F10 F13A1 FAAH FAAP100 FABP5 FABP7 FADD FADS1 FAH FAM114A2 FAM117A FAM131B FAM149B1 FAM162A FAM169A FAM171A1 FAM174C FAM20B FAM53B FAM53C FARS2 FAS FASN FAU FAXDC2 FBL FBN2 FBRS FBXO2 FBXO21 FBXO41 FBXO42 FBXO5 FBXO7 FBXW4 FCER1A FCER1G FDFT1 FDPS FDXR FER FERRY3 FFAR3 FGD2 FGF5 FGF9 FHL2 FHOD3 FIBP FILIP1L FKBP10 FKBP14 FKBP1A FKBP3 FKBP4 FKBP5 FKBP8 FLI1 FLOT2 FLRT1 FLT1 FLT3LG FOLR1 FOLR3 FOXC2 FOXD2 FOXI1 FOXJ3 FOXP3 FRG1 FRMD4B FRMPD4 FST FTL FTSJ1 FUBP1 FUS FUT1 FUT8 FXR2 FXYD1 FXYD6 FXYD7 FZD3 FZR1 G0S2 G3BP1 G3BP2 G6PC3 G6PD GAA GABARAPL2 GABBR1 GABPA GABPB1 GABRA5 GABRB1 GABRG3 GADD45A GADD45GIP1 GAGE1 GALC GALNT11 GALNT7 GANAB GAR1 GASK1B GATAD1 GATAD2A GATD3 GBP1 GCC2 GCH1 GDAP1L1 GDF15 GDI2 GDPD2 GEMIN2 GEMIN4 GFPT1 GGCT GGPS1 GIMAP4 GIMAP6 GJA1 GJA5 GJC2 GLB1 GLG1 GLRX3 GLRX5 GLUD2 GLUL GMDS GMFB GMIP GNA11 GNAO1 GNAS GNG10 GNG12 GNG5 GNL3 GOLGA5 GOLT1B GPALPP1 GPATCH2 GPD1L GPN1 GPR107 GPR161 GPR22 GPR3 GPR4 GPR85 GPRC5A GPSM2 GPT GPX4 GPX7 GRAMD2B GRAP GREB1 GREM1 GRIA1 GRIK1 GRIK4 GRIN2C GRM1 GRN GRP GRWD1 GSAP GSPT1 GSS GSTA1 GSTP1 GSTZ1 GTF2B GTF2E2 GTF3A GTPBP2 GTPBP4 GTPBP8 GUCY1A1 GULP1 GYS1 GZMK H1-0 H1-2 H2AX H2AZ2 H2BC11 H2BC12 H2BC21 HABP4 HACD3 HADH HADHA HARS1 HAT1 HAUS4 HAUS5 HAX1 HBS1L HCFC1 HCK HDAC1 HDAC2 HDAC3 HDAC6 HDDC2 HDGFL3 HDLBP HEBP2 HECTD3 HELZ HERC1 HERPUD1 HIBCH HIC2 HIF1A HIF3A HIGD2A HIKESHI HINFP HIP1 HLA-B HLA-DOB HLX HMBS HMG20A HMG20B HMGB3 HMGN3 HMGXB4 HMMR HMOX1 HNMT HNRNPA2B1 HNRNPAB HNRNPDL HNRNPF HNRNPH1 HNRNPM HNRNPR HNRNPU HOMER1 HOPX HOXB2 HOXC13 HOXC5 HOXD10 HPCA HPF1 HPSE2 HRH3 HSD17B10 HSD17B11 HSD17B2 HSD17B3 HSD17B6 HSDL2 HSF2 HSF4 HSP90AA1 HSPA14 HSPA4 HSPA6 HSPA8 HSPB1 HSPB3 HSPD1 HSPE1 HSPG2 HSPH1 HTATSF1 HTR2A HTR2B HUS1 HUWE1 HYAL3 HYI HYOU1 IARS1 IARS2 ICMT ICOSLG IDI1 IDS IDUA IFI44 IFI6 IFIH1 IFNAR1 IFRD2 IFT140 IFT25 IFT27 IFT57 IFT81 IGF1R IGFBP4 IGSF6 IK IKZF2 IKZF3 IL10 IL10RA IL11 IL17RA IL18RAP IL1A IL1B IL4R IL7R ILF2 ILK IMMT IMP3 IMP4 IMPA2 IMPDH1 INA ING1 ING2 INPP1 INPP5A INPP5B INPP5D INSIG2 IPO5 IQCE IREB2 IRF1 IRF2 IRF2BP1 IRS2 ISYNA1 ITGA2 ITGA5 ITGA8 ITGAE ITGB1 ITGB3BP ITGB4 ITGB5 ITPA ITPR2 ITSN1 JADE1 JADE2 JMJD4 JMJD6 JPT1 JRKL KANK3 KAT5 KAT7 KAT8 KATNIP KAZN KBTBD11 KCMF1 KCNA5 KCNAB1 KCNB1 KCNC4 KCND1 KCND2 KCNJ12 KCNJ4 KCNJ9 KCNK2 KCNK3 KCNMB3 KCNMB4 KCNQ2 KCNS3 KCTD15 KCTD7 KDELR1 KDELR2 KDELR3 KDM2A KDM3A KDM5C KDM8 KHDRBS1 KHDRBS2 KHNYN KIDINS220 KIF11 KIF15 KIFBP KITLG KLC2 KLF11 KLF13 KLF2 KLF8 KLHL12 KLHL18 KLK1 KLRB1 KNOP1 KPNA2 KRABD4 KRIT1 KRT18 KRT23 KRT32 KTN1 L3MBTL1 LACTB2 LAMC1 LAMP3 LAMTOR2 LANCL1 LAPTM4A LARP4B LASP1 LATS1 LBR LCAT LDHB LDLR LDLRAD4 LDOC1 LEP LEPR LFNG LGALS1 LGR4 LHCGR LHFPL2 LHPP LHX2 LHX6 LIG1 LILRA3 LILRB5 LIMS1 LIN37 LIN7B LIPA LLGL1 LMAN2L LMNB1 LMNB2 LMO3 LMTK1 LMTK2 LNPEP LONRF3 LPAR1 LPAR3 LPGAT1 LPIN2 LRFN3 LRIG2 LRP10 LRP12 LRPPRC LRRC2 LRRC20 LRRC41 LRRC49 LRRC59 LRRN3 LRRTM4 LSM1 LSM3 LSM4 LSM5 LSM8 LSS LTA4H LTBP4 LTBR LY6H LYPD3 LYPLA1 LYRM1 LZTR1 MAB21L4 MACF1 MACROD1 MAD1L1 MAD2L1 MAGED1 MAGEL2 MAN1A1 MAN2A2 MAP2K3 MAP3K11 MAP3K12 MAP3K4 MAP3K7 MAP4 MAP4K5 MAP7D3 MAPK1IP1L MAPK3 MAPK6 MARCKSL1 MARF1 MAT2A MBD1 MBD2 MBOAT7 MBTD1 MC4R MCF2 MCM10 MCM2 MCM3 MCM5 MCM6 MCM7 MCRS1 MCTS1 MDH1 MDH2 MDN1 ME1 MEAK7 MED13 MED25 MED7 MEF2A MEGF6 MEPCE MEST METAP1 METTL3 MFAP1 MFAP3 MFAP4 MGAT2 MGAT4B MGLL MGRN1 MGST3 MID2 MIF MINAR1 MINK1 MIOS MIS12 MKKS MLEC MMD MMP2 MMP24 MMP27 MMP28 MMP9 MMRN2 MOBP MOCS1 MOK MON1B MON2 MORC4 MPC2 MPDU1 MPG MPI MPPED2 MPST MPZL1 MR1 MRM3 MROH7 MRPL12 MRPL19 MRPL23 MRPL24 MRPL28 MRPL3 MRPL35 MRPL40 MRPL46 MRPS15 MRPS16 MRPS18B MRPS2 MRPS28 MRPS33 MRPS35 MRPS7 MRTFB MRTO4 MS4A2 MSN MSX1 MTA1 MTA2 MTCH2 MTDH MTERF4 MTHFD1 MTM1 MTMR2 MTR MUC5B MUTYH MVD MXD3 MYC MYCBP MYCN MYDGF MYH11 MYL6B MYL9 MYO16 MYO1E MYO5C MYO6 MYO9B MYOF MZT2A N4BP2L1 N4BP3 NAA10 NAA15 NABP1 NABP2 NACAD NALF2 NAP1L1 NAPA NAT1 NBL1 NCAPG NCBP3 NCK2 NCOA1 NCOA4 NDUFA3 NDUFA8 NDUFAF3 NDUFB1 NDUFB11 NDUFB3 NDUFB5 NDUFB6 NDUFC1 NDUFS7 NDUFV1 NDUFV2 NECAP1 NEFH NEK11 NEK9 NELFA NELFB NELFCD NEMP1 NENF NES NET1 NEU1 NEUROD2 NFIB NFKB1 NFKBIA NFKBIB NFKBIE NFKBIL1 NHEJ1 NHP2 NID1 NINL NIPA2 NIPAL3 NIPBL NIPSNAP1 NIPSNAP3B NIT1 NIT2 NKG7 NLRP3 NME3 NME4 NMNAT2 NNAT NNT NOAZFP NOC3L NOD1 NOL11 NOL9 NOLC1 NOP2 NOP53 NOP56 NOSIP NOX4 NPC2 NPDC1 NPEPL1 NPIPA1 NPIPB3 NPM1 NPR2 NPTN NQO2 NR1D2 NR2C1 NR2F2 NR3C2 NR4A3 NRAS NRDC NRDE2 NRG2 NRIP1 NRP1 NRSN2 NSF NSFL1C NSMCE4A NT5DC2 NT5E NTHL1 NUCB1 NUCB2 NUCKS1 NUCLEOLIN NUDCD3 NUDT1 NUDT13 NUDT18 NUDT2 NUMA1 NUP107 NUP188 NUP205 NUP214 NUP43 NUP54 NUP62 NUP85 NUP88 NUP93 NVL NXT1 NYNRIN OASL OAZ2 OCA2 OCRL ODC1 ODF2 OFD1 OIP5 OLA1 OLFM1 OLFML2B OR10H3 ORC6 ORMDL2 OSBPL10 OSBPL11 OSBPL9 OXA1L OXSR1 P3H1 P3H4 P4HTM PABPC1 PACC1 PACSIN3 PADI2 PAFAH1B1 PAFAH1B3 PAFAH2 PAICS PAM PAPSS2 PARG PARP1 PARP2 PATZ1 PAX5 PAX6 PCBD1 PCBP1 PCBP2 PCBP3 PCDH1 PCDH12 PCDH7 PCID2 PCM1 PCMT1 PCNA PCNX2 PCYOX1L PDCD1LG2 PDCD5 PDCD6IP PDE1B PDE5A PDE6B PDGFA PDGFB PDGFC PDHX PDK3 PDLIM2 PDS5A PDYN PEBP1 PEMT PES1 PEX16 PEX5 PFAS PFKFB1 PFKP PFN2 PGAM1 PGM1 PGM5 PGPEP1 PGRMC1 PHB1 PHC3 PHF10 PHGDH PHLDA3 PIAS2 PIAS3 PIGN PIGP PIK3C2B PIK3R1 PIK3R5 PIKFYVE PIN1 PIP4K2A PITPNB PJA2 PKMYT1 PLA1A PLA2G15 PLA2G4A PLA2G6 PLCB1 PLCB4 PLCD1 PLCH2 PLD1 PLD2 PLEKHA2 PLEKHA4 PLEKHF1 PLEKHF2 PLEKHG3 PLEKHH3 PLEKHM1 PLEKHM2 PLEKHO2 PLIN1 PLK1 PLN PLOD3 PLPPR1 PLXNB2 PMF1 PMM1 PMM2 PMP2 PMS1 PNN PNP PNPLA4 PNPLA6 PNPO POGK POLA1 POLA2 POLD2 POLD3 POLDIP2 POLE POLE2 POLL POLQ POLR1E POLR2A POLR2C POLR2D POLR2E POLR2F POLR2G POLR2H POLR2I POLR2L POLR3E POLR3F POLR3K POLRMT POM121 POMP POMT1 POP4 POP5 POP7 POPDC2 POR POU2F1 PPA2 PPARA PPDPF PPFIA3 PPFIA4 PPFIBP2 PPIA PPIB PPIE PPIG PPM1E PPM1G PPP1CA PPP1R12A PPP1R12B PPP1R14B PPP1R16B PPP1R26 PPP1R37 PPP2R2A PPP2R2B PPP2R5E PPP3CA PPP4R1 PPP6R2 PPP6R3 PRC1 PRDM1 PRDX1 PRDX4 PRDX6 PREP PRKACA PRKAG1 PRKAG2 PRKCD PRKCSH PRKD2 PRKG1 PRKN PRKRA PRMT1 PRMT2 PRMT5 PROCR PROS1 PRP4K PRPF4 PRPH2 PRPS1 PRR3 PRR7 PRRC2A PRSS16 PRUNE1 PRX PSAP PSAT1 PSD PSIP1 PSMA3 PSMA7 PSMB1 PSMB2 PSMB3 PSMB4 PSMB5 PSMB9 PSMC3IP PSMC4 PSMC5 PSMD13 PSMD14 PSMD3 PSMD4 PSMD5 PSME3 PSME3IP1 PSMF1 PSMG1 PSMG2 PTBP2 PTCD3 PTDSS2 PTER PTGDS PTGES PTGES2 PTGIR PTGS1 PTK2 PTK2B PTMA PTPA PTPN14 PTPN2 PTPRC PTPRF PTPRK PTPRM PTPRU PTTG1 PUM2 PUS1 PWP1 PWP2 PXMP2 PYCR1 PYGL PYGO1 PYROXD1 QDPR QPCT QPRT QRSL1 QTGAL QTMAN R3HCC1 RAB1A RAB1B RAB20 RAB22A RAB31 RAB33A RAB4A RAB5A RABAC1 RABGAP1 RAC1 RACGAP1 RAD23B RAD51 RAI14 RALA RALB RALY RAN RAP1GAP RAP1GDS1 RAP2A RAP2C RAPGEF4 RARA RARG RARRES1 RARRES2 RASA2 RASA3 RBBP4 RBBP7 RBBP8 RBL1 RBM10 RBM14 RBM23 RBM28 RBM38 RBMS1 RBMX RBMX2 RBPJ RCAN2 RCC1L RCN1 RCN2 RCN3 RCOR1 RECQL5 REEP5 RER1 RETREG3 REV1 RFC2 RFC3 RFC4 RFNG RFPL2 RFWD3 RGP1 RGS19 RGS5 RHCE RHOA RHOQ RIC3 RIDA RIMS1 RIMS2 RIPK1 RITA1 RMDN1 RMI1 RNASE1 RNASEH2A RNF10 RNF14 RNF144A RNF146 RNF167 RNF25 RNF4 RNF40 RNF44 RNMT RNPS1 ROCK1 ROCK2 ROR2 RPA1 RPL12 RPL15 RPL17 RPL18 RPL19 RPL23A RPL24 RPL26L1 RPL27 RPL27A RPL28 RPL30 RPL31 RPL32 RPL34 RPL35 RPL35A RPL37A RPL7A RPLP0 RPLP1 RPLP2 RPN1 RPP30 RPP38 RPS13 RPS14 RPS15A RPS19 RPS2 RPS24 RPS27 RPS27L RPS29 RPS3A RPS4X RPS6 RPS6KA4 RPS6KA5 RRM1 RRP15 RSAD1 RSF1 RSL24D1 RSPH14 RTCA RTP4 RTRAF RUNX2 RUSC2 RUSF1 RUVBL2 RXRB RXYLT1 RYK RYR2 S100A13 S100A5 S100A6 S100A8 S1PR5 SAC3D1 SACM1L SACS SALL1 SAMD4B SAMM50 SAR1A SAV1 SBF1 SBNO1 SCAF8 SCAMP3 SCAMP5 SCAP SCARB1 SCARF1 SCGB1D2 SCML2 SCN1B SCN3A SCN4A SCN8A SCNN1A SCNN1D SCO2 SCRG1 SCRIB SDAD1 SDC1 SDF2 SDHB SDHC SDHD SDR39U1 SEC11A SEC13 SEC16A SEC23A SEC23IP SEC61A1 SEC61G SECISBP2L SECTM1 SEH1L SELENBP1 SEMA3A SEMA6D SENP7 SERBP1 SERF2 SERINC3 SERPINA1 SERPINB13 SERPINB3 SERPINE2 SERPINF1 SETD2 SETD3 SETD4 SF3A2 SF3A3 SFT2D2 SFXN1 SGPL1 SGSM2 SH2D2A SH2D3A SH3BP1 SH3TC2 SHB SHLD2 SHOC2 SHQ1 SIGIRR SIGLEC1 SIGLEC7 SIPA1 SIRT4 SIRT5 SIVA1 SKA1 SKIC2 SKP1 SKP2 SLC12A5 SLC14A2 SLC16A6 SLC19A2 SLC20A1 SLC22A5 SLC24A1 SLC24A3 SLC25A15 SLC25A22 SLC25A3 SLC25A5 SLC25A6 SLC27A5 SLC2A11 SLC2A4RG SLC2A6 SLC30A9 SLC35A5 SLC35F2 SLC35H1 SLC38A1 SLC39A14 SLC49A3 SLC52A1 SLC67A2 SLC75A1 SLC7A1 SLC9A5 SLCO2A1 SLIRP SLK SLTM SMAD4 SMAD5 SMAD9 SMARCA5 SMARCC1 SMARCD1 SMARCE1 SMC4 SMG5 SMG6 SMIM7 SMS SNAI1 SNAI2 SNAPC1 SND1 SNF8 SNRNP70 SNRPA SNRPD1 SNRPD3 SNRPE SNRPF SNRPG SNRPN SNU13 SNUPN SNW1 SNX1 SNX17 SNX4 SNX6 SOAT1 SOCS2 SOD1 SORBS1 SORBS3 SORD SOX13 SOX17 SOX4 SP4 SPAG5 SPAG7 SPAG9 SPARC SPART SPCS3 SPEN SPG11 SPHK1 SPIDR SPIN1 SPINK5 SPR SPRR1A SPRYD7 SPSB1 SPSB3 SPTB SPTBN2 SPTBN5 SPTLC1 SQSTM1 SREK1 SRP54 SRP72 SRP9 SRPK1 SRPK3 SRPX SRRT SRSF1 SRSF10 SRSF5 SRSF6 SRSF7 SS18L1 SSBP1 SSH3 SSNA1 SSX7 ST13 ST18 ST3GAL1 ST6GAL1 ST8SIA3 STAB1 STAC STAM STAMBP STAP1 STAT6 STC2 STK17A STK17B STMN1 STMN3 STOM STOML1 STOML2 STON1 STS STUB1 STUM STX12 STX2 STX3 STX4 STX7 STXBP1 STXBP5L STYK1 SUCLG2 SULT1A2 SUPT16H SUPV3L1 SUSD5 SYN1 SYNCRIP SYNDIG1 SYNE1 SYNPO SYNRG SYPL1 SYT1 SYT13 SYT17 SZT2 TAB2 TACC3 TAF10 TAF1A TAF1B TAF1C TALDO1 TAS2R16 TASL TASP1 TATDN2 TBCB TBP TBX5 TBX6 TCAF1 TCEAL2 TCEAL9 TCERG1 TCF7L2 TCN1 TCN2 TCP11L1 TCTN3 TDP2 TEK TENM4 TENT4A TERF2IP TES TEX14 TEX264 TFAP2C TFAP4 TFG TFPI2 TGM2 THAP12 THG1L THOC5 THTPA TIMELESS TIMM10 TIMM17B TIMM23 TIMM9 TIPIN TJAP1 TJP1 TKT TLCD3A TLE1 TLE3 TLE5 TLR7 TM6SF1 TM9SF3 TMBIM1 TMC5 TMED1 TMED2 TMED3 TMEM106B TMEM109 TMEM11 TMEM121 TMEM131L TMEM140 TMEM14A TMEM151B TMEM161A TMEM185B TMEM222 TMEM230 TMEM248 TMEM258 TMEM259 TMEM35A TMEM47 TMEM50A TMEM80 TMEM94 TMEM97 TMEM9B TMLHE TMOD2 TMPO TMSB10 TMUB2 TNFRSF10B TNFRSF12A TNFRSF17 TNFRSF21 TNFRSF25 TNFSF8 TNFSF9 TNIP1 TNN TNRC6B TNS1 TOMM22 TOMM40 TOMM70 TOP1 TOP6BL TOR1A TP53 TP53BP2 TP63 TPCN1 TPM1 TPX2 TRAF2 TRAF6 TRAPPC10 TRAPPC13 TRAPPC14 TRAPPC3 TRAPPC8 TREM2 TRIAP1 TRIB1 TRIB2 TRIB3 TRIM23 TRIM31 TRIM32 TRIM36 TRIM37 TRIM45 TRIM68 TRIM8 TRIP13 TRMT11 TRMU TROAP TRPM2 TRPV4 TSC22D2 TSEN2 TSKS TSKU TSLIG3A TSNAXIP1 TSPAN13 TSPAN14 TSPAN4 TSPAN6 TSPAN9 TSPOAP1 TSPYL1 TSR3 TST TTC12 TTK TTLL1 TTN TUBA1A TUBA4A TUBA4B TUBB TUBB3 TUBB4B TUBD1 TUBG1 TUFM TUFT1 TULP3 TUSC2 TUT4 TWF2 TXNL4A TYK2 TYMP TYMS TYRO3 TYROBP TZMP1 U2AF2 UAP1 UBAC1 UBE2A UBE2C UBE2I UBE2L3 UBE2L6 UBE2S UBE2V2 UBE2Z UBL4A UBP1 UBR4 UBXN1 UCHL1 UCHL5 UCP2 UEVLD UGDH ULK1 ULK2 UMPS UNC119B UNC13A UNC5C UNG UPF1 UPF2 UPF3A UPF3B UQCC1 UQCR10 UQCRC2 URB1 URM1 UROD USP1 USP14 USP22 USP24 USP27X USP3 USP46 USP6NL USP7 USP8 UTP11 UTP20 VAC14 VAT1 VCP VDAC1 VDAC2 VDAC3 VEGFD VGF VHL VILL VKORC1 VLDLR VPS13B VPS35 VRK1 VSIG4 VTI1B VWA1 WAC WASHC4 WASHC5 WDR1 WDR12 WDR18 WDR43 WDR6 WDR74 WDR77 WHRN WIPF1 WNT7A WRAP53 WSB1 WWTR1 XBP1 XDH XPA XPNPEP1 XPNPEP2 XPO1 XPO6 XPO7 XPOT XYLT1 YARS1 YIF1A YIPF3 YLPM1 YME1L1 YPEL1 YRDC YTHDC2 YWHAB YWHAQ ZBP1 ZBTB14 ZBTB24 ZBTB3 ZC3H11A ZDHHC14 ZDHHC24 ZDHHC6 ZFP2 ZFP36 ZFP36L1 ZFP37 ZFPM2 ZFR2 ZFYVE21 ZFYVE26 ZFYVE9 ZKSCAN4 ZMIZ1 ZMPSTE24 ZMYM2 ZMYND10 ZNF132 ZNF154 ZNF165 ZNF175 ZNF184 ZNF200 ZNF202 ZNF215 ZNF219 ZNF225 ZNF234 ZNF254 ZNF268 ZNF276 ZNF280D ZNF3 ZNF32 ZNF324 ZNF334 ZNF335 ZNF33B ZNF35 ZNF350 ZNF391 ZNF428 ZNF440 ZNF444 ZNF446 ZNF510 ZNF550 ZNF576 ZNF654 ZNF667 ZNF671 ZNF675 ZNF74 ZNF764 ZNF771 ZNF804A ZNF821 ZNHIT6 ZSCAN16 ZSCAN32 ZSCAN5A ZSCAN9 ZSWIM1 ZSWIM8 ZWILCH ZWINT
